Gene lists read by software from the paper's tables and supplementary files (Rummagene). Names were converted to human gene symbols, whatever the organism studied; row order is not kept.

Genes (103): PAK1 PRKCD PRKACA PRKDC CHEK1 MAP4K5 MAP2K6 RPS6KB1 RPS6KA3 CAMK2D BCR LCK PRKCH MARK2 GSK3B UHMK1 MAP2K7 NEK6 MAPK14 PRKG1 MAPK9 GRK2 ATM IRAK1 EPHA4 DAPK1 MAP3K5 PRKCG CSNK2A1 SRC MAPK3 CAMK2B PRKAA1 MTOR CDC42BPA SYK PRKD1 CAMK1 RPS6KA1 PDK2 FLT1 SGK3 MAP2K3 IKBKE MAPK8 CAMK4 CSNK1A1 SRPK1 AKT2 TTBK1 MAP3K6 GTF2F1 AURKB FYN CDK1 CIT PTK6 CAMK2A PRKCB CDK2 FGR WEE1 NUAK1 DYRK2 NEK9 PDK1 CHUK MYLK PDPK1 PRKCZ CSNK1D SGK1 MAPKAPK2 RET PDK4 MAPK11 MAPK13 CDK16 GSK3A ABL1 RPS6KB2 PLK1 DYRK1A PRKCE ITK BMPR1B AURKA TGFBR1 MAP2K4 PTK2 PDK3 CSNK1E CDK5 PTK2B EGFR ROCK1 CDK14 PRKCA ATR STK11 MAPK1 AKT1 MET
Column: 42003_2022_4021_MOESM10_ESM.xlsx-Kinase_Enrichment_Analysis-kinase_name
Caption: normalized to the intensity of full proteome TMT signals. A total of 6614 proteins, 4**7**  Supplementary Data 7

Genes (41): SORBS2 IRS1 COL16A1 FLNC GJA1 ABCC9 FILIP1L ERBB2 MYH6 ITIH2 LIMCH1 BCL7B CORO7 NDRG2 DSP DYNC1I2 PDHA1 APBB2 EPHA4 GIT1 LBR HSPB1 MAP1A CLIP1 MAGED2 MYL2 ARHGAP24 MICAL3 REPS1 LTBP2 BAG3 MYH7 ROCK2 DPYSL3 MYCBP2 SHC1 CRIP2 LDB3 MAP1B LMNA SMARCA2
Column: 42003_2022_4021_MOESM10_ESM.xlsx-sigDB_Enrichment_of_Significant-Unnamed_2
Caption: normalized to the intensity of full proteome TMT signals. A total of 6614 proteins, 4**7**  Supplementary Data 7

Genes (51): MIA3 JPH2 LIMCH1 BAG3 IRS1 CRIP2 TNS1 FCHO2 CLIP1 MAP1B FLNC HSPB1 FILIP1L DSP RBMX ARHGAP24 SMARCA2 MYCBP2 MYH6 SHC1 NPPA ITIH2 TTN LTBP2 ERBB2 IRF2BPL ROCK2 DPYSL3 LMNA MYH7 SYNPO SQSTM1 EPHA4 CORO7 LBR SORBS2 SVIL MAP1A PAM TACC2 PDHA1 FGD5 MAGED2 MYL2 SPECC1 GIT1 RAD23A GJA1 NDRG2 COL16A1 LDB3
Column: 42003_2022_4021_MOESM10_ESM.xlsx-sigDB_Enrichment_of_Significant-Unnamed_3
Caption: normalized to the intensity of full proteome TMT signals. A total of 6614 proteins, 4**7**  Supplementary Data 7

Genes (41): GJA1 MAGED2 SYNPO SVIL FLNC IRF2BPL ERBB2 MYO18A FGD5 DPYSL3 COL16A1 LIMCH1 EPHA4 SMARCA2 DSP RBMX ITIH2 IRS1 XIRP2 ROCK2 HSPB1 MYL2 PDHA1 WDR13 MIA3 MYH7 JPH2 MAP1B SYNPO2L PEAK1 FILIP1L LMNA LTBP2 MAP1A PAM DYNC1I2 FCHO2 TNS1 SORBS2 RAD23A TTN
Column: 42003_2022_4021_MOESM10_ESM.xlsx-sigDB_Enrichment_of_Significant-Unnamed_4
Caption: normalized to the intensity of full proteome TMT signals. A total of 6614 proteins, 4**7**  Supplementary Data 7

Genes (33): RAD23A LIMCH1 SQSTM1 MYCBP2 MYL2 PAM HSPB1 MAP1B SMARCA2 ITIH2 TTN MAGED2 FLNC NDRG2 DPYSL3 SORBS2 TNS1 ROCK2 LTBP2 EPHA4 SVIL MYO18A SYNPO NPPA TACC2 LBR IRS1 ERBB2 GJA1 SPECC1 LMNA SHC1 RBMX
Column: 42003_2022_4021_MOESM10_ESM.xlsx-sigDB_Enrichment_of_Significant-Unnamed_5
Caption: normalized to the intensity of full proteome TMT signals. A total of 6614 proteins, 4**7**  Supplementary Data 7

Genes (28): MAP1A GJA1 ERBB2 TNS1 SHC1 FLNC LRRC39 IRS1 PAM LIMCH1 NPPA SETD3 SQSTM1 LTBP2 ROCK2 SVIL SORBS2 LDB3 NDRG2 MAGED2 HSPB1 TACC2 LMNA MAP1B IRF2BPL TTN SMARCA2 SYNPO
Column: 42003_2022_4021_MOESM10_ESM.xlsx-sigDB_Enrichment_of_Significant-Unnamed_6
Caption: normalized to the intensity of full proteome TMT signals. A total of 6614 proteins, 4**7**  Supplementary Data 7

Genes (19): MYH6 SHC1 SMARCA2 MYH7 SYNPO TTN ROCK2 HSPB1 TNS1 GJA1 MICAL3 LTBP2 MAP1B MIA3 PCNP RBMX IRS1 LMNA MAP1A
Column: 42003_2022_4021_MOESM10_ESM.xlsx-sigDB_Enrichment_of_Significant-Unnamed_7
Caption: normalized to the intensity of full proteome TMT signals. A total of 6614 proteins, 4**7**  Supplementary Data 7

Genes (13): TNS1 LTBP2 MAGED2 IRS1 MICAL3 SVIL MAP1B SQSTM1 NPPA SYNPO2L ROCK2 SORBS2 SHC1
Column: 42003_2022_4021_MOESM10_ESM.xlsx-sigDB_Enrichment_of_Significant-Unnamed_8
Caption: normalized to the intensity of full proteome TMT signals. A total of 6614 proteins, 4**7**  Supplementary Data 7

Genes (12): SQSTM1 SHC1 SVIL PAM NDRG2 SYNPO MYO18A RBMX TNS1 LIMCH1 MYCBP2 PDS5B
Column: 42003_2022_4021_MOESM10_ESM.xlsx-sigDB_Enrichment_of_Significant-Unnamed_9
Caption: normalized to the intensity of full proteome TMT signals. A total of 6614 proteins, 4**7**  Supplementary Data 7

Genes (6): TNS1 PAM SETD3 ROCK2 SYNPO LTBP2
Column: 42003_2022_4021_MOESM10_ESM.xlsx-sigDB_Enrichment_of_Significant-Unnamed_10
Caption: normalized to the intensity of full proteome TMT signals. A total of 6614 proteins, 4**7**  Supplementary Data 7

Genes (46): CDS2 JPH1 LIMCH1 MARCKS TTN MYH6 PRUNE2 SIK3 LDB3 HRC PACSIN2 AGRN CLIP1 FXR2 NDRG2 SHC1 NACA SORBS1 PDLIM5 AAK1 MAP1B MYOM1 PID1 MYL2 HUWE1 ERBB2 DLGAP4 IRF2BP2 LBR MTMR3 CRIP2 LMNA RBM5 ANK3 CRYAB KARS1 DOCK1 HSPB1 CAND2 LBH PDS5B MAP1A FLNC GAPDH MYH7 FILIP1L
Column: 42003_2022_4021_MOESM10_ESM.xlsx-sigDB_Enrichment_of_Significant-Unnamed_19
Caption: normalized to the intensity of full proteome TMT signals. A total of 6614 proteins, 4**7**  Supplementary Data 7

Genes (54): SORBS2 MYH6 TTN FILIP1L PID1 NDRG2 CDS2 LMNA ANK3 MYO18A KARS1 SPECC1 PDZD8 RSF1 XIRP1 SYNPO MYL2 PACSIN2 CRYAB ERBB2 MYOM1 PDLIM5 HUWE1 TNS1 NACA NPPA MAP1A CAND2 LBH LDB3 CRIP2 RBM5 MTMR3 MAP1B HSPB1 SQSTM1 SHC1 LBR PDS5B PRUNE2 XPC DLGAP4 SORBS1 IRF2BP2 FLNC RBMX LIMCH1 DOCK1 SIK3 VCL MARCKS CLIP1 MYH7 GAPDH
Column: 42003_2022_4021_MOESM10_ESM.xlsx-sigDB_Enrichment_of_Significant-Unnamed_20
Caption: normalized to the intensity of full proteome TMT signals. A total of 6614 proteins, 4**7**  Supplementary Data 7

Genes (46): XIRP1 MARCKS SHC1 DOCK1 JPH1 HUWE1 RSF1 NACA TTN FXR2 HSPB1 MAP1A LDB3 PDS5B TNNI3K PID1 MYH7 XPC VCL SQSTM1 SORBS1 RBMX LIMCH1 LBH SPECC1 MAP1B DLGAP4 PACSIN2 SIK3 LMNA ERBB2 NDRG2 FLNC PRUNE2 PDLIM5 MYH6 SYNPO MYOM1 SORBS2 FILIP1L MYL2 CRYAB RBM5 TNS1 LBR GAPDH
Column: 42003_2022_4021_MOESM10_ESM.xlsx-sigDB_Enrichment_of_Significant-Unnamed_21
Caption: normalized to the intensity of full proteome TMT signals. A total of 6614 proteins, 4**7**  Supplementary Data 7

Genes (34): XIRP1 PID1 SORBS2 PDLIM5 TTN FLNC TNS1 LBH MARCKS SQSTM1 MYL2 NDRG2 SORBS1 MAP1B MTMR3 LBR VCL MYO18A RSF1 SYNPO XPC SHC1 MYOM1 SIK3 NACA RBM5 LMNA PRUNE2 MYH6 MAP1A MYH7 PACSIN2 NPPA KARS1
Column: 42003_2022_4021_MOESM10_ESM.xlsx-sigDB_Enrichment_of_Significant-Unnamed_22
Caption: normalized to the intensity of full proteome TMT signals. A total of 6614 proteins, 4**7**  Supplementary Data 7

Genes (24): SYNPO SHC1 MAP1B SPECC1 SORBS1 NDRG2 SORBS2 RBM5 JPH1 XPC MARCKS PACSIN2 VCL SQSTM1 MYOM1 TNS1 LIMCH1 PID1 PRUNE2 MYL2 MYO18A TTN PDLIM5 MAP1A
Column: 42003_2022_4021_MOESM10_ESM.xlsx-sigDB_Enrichment_of_Significant-Unnamed_23
Caption: normalized to the intensity of full proteome TMT signals. A total of 6614 proteins, 4**7**  Supplementary Data 7

Genes (16): MAP1B SQSTM1 MYH6 SYNPO RSF1 PACSIN2 MTMR3 LBH TTN MARCKS VCL XIRP1 TNS1 SIK3 SHC1 RBMX
Column: 42003_2022_4021_MOESM10_ESM.xlsx-sigDB_Enrichment_of_Significant-Unnamed_24
Caption: normalized to the intensity of full proteome TMT signals. A total of 6614 proteins, 4**7**  Supplementary Data 7

Genes (11): RBM5 RBMX MYH7 SORBS2 PDLIM5 SORBS1 MYO18A SHC1 SQSTM1 SYNPO VCL
Column: 42003_2022_4021_MOESM10_ESM.xlsx-sigDB_Enrichment_of_Significant-Unnamed_25
Caption: normalized to the intensity of full proteome TMT signals. A total of 6614 proteins, 4**7**  Supplementary Data 7

Genes (8): TNS1 RBM5 VCL SIK3 NPPA SORBS2 PID1 SYNPO
Column: 42003_2022_4021_MOESM10_ESM.xlsx-sigDB_Enrichment_of_Significant-Unnamed_26
Caption: normalized to the intensity of full proteome TMT signals. A total of 6614 proteins, 4**7**  Supplementary Data 7

Genes (16): PKP2 SHC1 NDUFB10 MYH6 DES MYH7 GOT2 IDH2 EPHA4 SGCB CRK PKP4 IMMT GSTM1 PRP4K MYOM2
Column: 42003_2022_4021_MOESM5_ESM.xlsx-PathwayEnrichment-sigDB-Unnamed_2
Caption: pTyr in several z-disk-associated proteins was noted (for a complete list, see Supplementary Data **2**)  Supplementary Data 2

Genes (16): IMMT GOT2 SHC1 MYH7 PKP2 PRP4K SGCB EPHA4 GSTM1 IDH2 TLN1 NDUFB10 MYOM2 TTN PKP4 MYH6
Column: 42003_2022_4021_MOESM5_ESM.xlsx-PathwayEnrichment-sigDB-Unnamed_3
Caption: pTyr in several z-disk-associated proteins was noted (for a complete list, see Supplementary Data **2**)  Supplementary Data 2

Genes (12): PKP2 IMMT SHC1 MYH7 NDUFB10 TTN IDH2 PKP4 SGCB TLN1 PRP4K MYOM2
Column: 42003_2022_4021_MOESM5_ESM.xlsx-PathwayEnrichment-sigDB-Unnamed_4
Caption: pTyr in several z-disk-associated proteins was noted (for a complete list, see Supplementary Data **2**)  Supplementary Data 2

Genes (7): PKP4 NDUFB10 SHC1 SGCB TTN PKP2 TLN1
Column: 42003_2022_4021_MOESM5_ESM.xlsx-PathwayEnrichment-sigDB-Unnamed_5
Caption: pTyr in several z-disk-associated proteins was noted (for a complete list, see Supplementary Data **2**)  Supplementary Data 2

Genes (29): MAPK3 PKP2 GIT1 SORBS2 EHD2 SRL ABLIM1 MAPK1 TLN1 HSPE1 STAT5A CTNND1 IMMT TNS1 STAT5B MYH7 ESYT1 CHCHD3 CRK GYS1 CKMT2 SELENBP1 ATP2A2 PLEKHA6 PRDX1 PKP4 PXN GSK3B PHB2
Column: 42003_2022_4021_MOESM5_ESM.xlsx-PathwayEnrichment-sigDB-Unnamed_11
Caption: pTyr in several z-disk-associated proteins was noted (for a complete list, see Supplementary Data **2**)  Supplementary Data 2

Genes (30): TNS1 PKP4 SELENBP1 CRK EHD2 PXN PLEKHA6 MAPK3 GIT1 HSPE1 GSK3B PHB2 CTNND1 MAPK1 ATP2A2 STAT5B CHCHD3 TNNI3 ESYT1 MYH7 TTN GYS1 SORBS2 PKP2 CKMT2 STAT5A SRL PRDX1 IMMT TLN1
Column: 42003_2022_4021_MOESM5_ESM.xlsx-PathwayEnrichment-sigDB-Unnamed_12
Caption: pTyr in several z-disk-associated proteins was noted (for a complete list, see Supplementary Data **2**)  Supplementary Data 2

Genes (26): STAT5A TNNI3 TLN1 SELENBP1 TTN EHD2 MAPK3 PKP2 PHB2 CRK TNNI3K STAT5B MAPK1 CTNND1 PXN CKMT2 TNS1 GYS1 PRDX1 MYH7 HSPE1 IMMT PKP4 SORBS2 GSK3B PLEKHA6
Column: 42003_2022_4021_MOESM5_ESM.xlsx-PathwayEnrichment-sigDB-Unnamed_13
Caption: pTyr in several z-disk-associated proteins was noted (for a complete list, see Supplementary Data **2**)  Supplementary Data 2

Genes (19): STAT5B MAPK1 PRDX1 PXN EHD2 TNNI3 PKP2 SELENBP1 STAT5A SORBS2 MAPK3 TLN1 IMMT TNS1 PKP4 PHB2 HSPE1 TTN PLEKHA6
Column: 42003_2022_4021_MOESM5_ESM.xlsx-PathwayEnrichment-sigDB-Unnamed_14
Caption: pTyr in several z-disk-associated proteins was noted (for a complete list, see Supplementary Data **2**)  Supplementary Data 2

Genes (11): GSK3B TLN1 STAT5A SORBS2 MAPK3 PXN STAT5B TNNI3 TNS1 PHB2 TTN
Column: 42003_2022_4021_MOESM5_ESM.xlsx-PathwayEnrichment-sigDB-Unnamed_15
Caption: pTyr in several z-disk-associated proteins was noted (for a complete list, see Supplementary Data **2**)  Supplementary Data 2

Genes (6): TNNI3 SELENBP1 TLN1 PKP4 STAT5B GYS1
Column: 42003_2022_4021_MOESM5_ESM.xlsx-PathwayEnrichment-sigDB-Unnamed_16
Caption: pTyr in several z-disk-associated proteins was noted (for a complete list, see Supplementary Data **2**)  Supplementary Data 2

Genes (14): MYOM1 FHL2 RYR2 MYBPC3 ACTN2 RASIP1 HADHA RPS24 SLC25A4 ACTC1 MYH6 PPP1R12B MYOM2 MYL3
Column: 42003_2022_4021_MOESM6_ESM.xlsx-PathwayEnrichment-SigDB-Intersection
Caption: phospho-tyrosine proteomic approach to compare the whole heart pTyr profile of Ntg, TgErbB2, and R40**3**  Supplementary Data 3

Genes (14): PPP1R12B MYL3 RASIP1 MYH6 FHL2 RYR2 TPM1 MYBPC3 MYOM2 ACTN2 SLC25A4 MYOM1 RPS24 HADHA
Column: 42003_2022_4021_MOESM6_ESM.xlsx-PathwayEnrichment-SigDB-Unnamed_3
Caption: phospho-tyrosine proteomic approach to compare the whole heart pTyr profile of Ntg, TgErbB2, and R40**3**  Supplementary Data 3

Genes (10): RPS24 HADHA MYH6 PPP1R12B MYOM1 TTN MYL3 TPM1 SLC25A4 RYR2
Column: 42003_2022_4021_MOESM6_ESM.xlsx-PathwayEnrichment-SigDB-Unnamed_4
Caption: phospho-tyrosine proteomic approach to compare the whole heart pTyr profile of Ntg, TgErbB2, and R40**3**  Supplementary Data 3

Genes (6): RASIP1 TTN TPM1 MYL3 MYBPC3 RYR2
Column: 42003_2022_4021_MOESM6_ESM.xlsx-PathwayEnrichment-SigDB-Unnamed_5
Caption: phospho-tyrosine proteomic approach to compare the whole heart pTyr profile of Ntg, TgErbB2, and R40**3**  Supplementary Data 3

Genes (45): MET MAP3K6 FER PTK2 EPHA4 MAP2K6 JAK2 RET GSK3B TYK2 PDK3 EPHB1 MAPK1 MAP2K4 MERTK FGR YES1 AURKB ABL1 HCK ERBB2 PTK6 BMX MAP3K5 CDK2 PDK2 DAPK1 BTK PDK4 MAP2K1 EGFR PDK1 PDPK1 SRC LCK AXL ALK LYN JAK3 FYN PKM CSNK2A1 SYK INSR MAP2K3
Column: 42003_2022_4021_MOESM7_ESM.xlsx-KSEA_AllPhosphosites-ERB2
Caption: were subjected to MSigDB for pathway analysis. The results are shown in Supplementary Data **4**  Supplementary Data 4

Genes (45): MERTK MAP2K6 FYN EPHA4 BMX ALK LCK MAP3K5 JAK3 PDK1 EGFR DAPK1 MAP2K4 TYK2 CDK2 FGR MAP2K1 BTK CSNK2A1 PDK3 SRC ABL1 PTK6 GSK3B PKM ERBB2 MAPK1 RET LYN MAP3K6 PDPK1 HCK INSR MET AURKB PDK4 YES1 AXL PTK2 PDK2 FER MAPK14 EPHB1 SYK JAK2
Column: 42003_2022_4021_MOESM7_ESM.xlsx-KSEA_AllPhosphosites-MYH6
Caption: were subjected to MSigDB for pathway analysis. The results are shown in Supplementary Data **4**  Supplementary Data 4

Genes (23): PTK2 SRC INSR LCK AXL TYK2 PKM HCK EPHB1 FER FGR LYN ALK PTK6 FYN GSK3A MET JAK2 BMX ABL1 RET WEE1 MERTK
Column: 42003_2022_4021_MOESM7_ESM.xlsx-KSEA_AllPhosphosites-TMT
Caption: were subjected to MSigDB for pathway analysis. The results are shown in Supplementary Data **4**  Supplementary Data 4

Genes (27): INSR MERTK FYN ERBB2 YES1 PKM FGR RET AURKB PTK6 ABL1 BMX MET SRC CSNK2A1 FER LYN ALK EPHB1 HCK JAK2 PTK2 IGF1R FLT1 AXL EGFR KDR
Column: 42003_2022_4021_MOESM7_ESM.xlsx-KSEA_Modules-Module_1
Caption: were subjected to MSigDB for pathway analysis. The results are shown in Supplementary Data **4**  Supplementary Data 4

Genes (24): LYN ERBB2 YES1 MET HCK EGFR SYK INSR MERTK MAP2K1 JAK3 RET FGR AXL PTK6 LCK BTK MAPK1 JAK2 BMX PTK2 ABL1 SRC FYN
Column: 42003_2022_4021_MOESM7_ESM.xlsx-KSEA_Modules-Module_2
Caption: were subjected to MSigDB for pathway analysis. The results are shown in Supplementary Data **4**  Supplementary Data 4

Genes (12): CTNNB1 FYN ABL1 INPPL1 KDR IGF1R JAK2 PTK2 INPP5D CRK FLT1 PIK3R1
Column: 42003_2022_4021_MOESM7_ESM.xlsx-MSigdb_Enrichment_Modules-Unnamed_2
Caption: were subjected to MSigDB for pathway analysis. The results are shown in Supplementary Data **4**  Supplementary Data 4

Genes (16): JAK2 FLT1 PXN KDR IGF1R HSP90AB1 CTNNB1 INPPL1 FYN PTPN11 PIK3R1 HSPA8 PTK2 INPP5D SHC1 CRK
Column: 42003_2022_4021_MOESM7_ESM.xlsx-MSigdb_Enrichment_Modules-Unnamed_3
Caption: were subjected to MSigDB for pathway analysis. The results are shown in Supplementary Data **4**  Supplementary Data 4

Genes (13): TPM4 FLT1 KDR STAT3 PTPN11 HSP90AB1 PTK2 IGF1R PIK3R1 SHC1 SPTAN1 MYH9 FYN
Column: 42003_2022_4021_MOESM7_ESM.xlsx-MSigdb_Enrichment_Modules-Unnamed_4
Caption: were subjected to MSigDB for pathway analysis. The results are shown in Supplementary Data **4**  Supplementary Data 4

Genes (14): IGF1R PTPN11 INPPL1 STAT3 KDR TPM4 HSP90AB1 PTK2 SHC1 MYH9 FYN PXN JAK2 PIK3R1
Column: 42003_2022_4021_MOESM7_ESM.xlsx-MSigdb_Enrichment_Modules-Unnamed_5
Caption: were subjected to MSigDB for pathway analysis. The results are shown in Supplementary Data **4**  Supplementary Data 4

Genes (10): PTK2 PXN KDR PTPN11 SHC1 MYH9 JAK2 IGF1R PIK3R1 STAT3
Column: 42003_2022_4021_MOESM7_ESM.xlsx-MSigdb_Enrichment_Modules-Unnamed_6
Caption: were subjected to MSigDB for pathway analysis. The results are shown in Supplementary Data **4**  Supplementary Data 4

Genes (7): SHC1 KDR PTK2 PTPN11 TPM4 SPTAN1 PIK3R1
Column: 42003_2022_4021_MOESM7_ESM.xlsx-MSigdb_Enrichment_Modules-Unnamed_7
Caption: were subjected to MSigDB for pathway analysis. The results are shown in Supplementary Data **4**  Supplementary Data 4

Genes (10): JAK2 PTK2 ABL1 MAPK1 NCK1 PTPN11 GIT1 STAT5A CTNNB1 CAV1
Column: 42003_2022_4021_MOESM7_ESM.xlsx-MSigdb_Enrichment_Modules-Unnamed_16
Caption: were subjected to MSigDB for pathway analysis. The results are shown in Supplementary Data **4**  Supplementary Data 4

Genes (12): CTNNB1 STAT5B PXN JAK2 MAPK1 TGM2 PTPN11 STAT5A NCK1 CAV1 GIT1 PTK2
Column: 42003_2022_4021_MOESM7_ESM.xlsx-MSigdb_Enrichment_Modules-Unnamed_17
Caption: were subjected to MSigDB for pathway analysis. The results are shown in Supplementary Data **4**  Supplementary Data 4

Genes (10): MAPK1 PTK2 STAT5A PXN NCK1 PTPN11 VCL TGM2 STAT5B JAK2
Column: 42003_2022_4021_MOESM7_ESM.xlsx-MSigdb_Enrichment_Modules-Unnamed_18
Caption: were subjected to MSigDB for pathway analysis. The results are shown in Supplementary Data **4**  Supplementary Data 4

Genes (8): TGM2 VCL PTK2 MAPK1 STAT5B PXN NCK1 PTPN11
Column: 42003_2022_4021_MOESM7_ESM.xlsx-MSigdb_Enrichment_Modules-Unnamed_19
Caption: were subjected to MSigDB for pathway analysis. The results are shown in Supplementary Data **4**  Supplementary Data 4

Genes (6): VCL PXN STAT5B PTK2 PTPN11 STAT5A
Column: 42003_2022_4021_MOESM7_ESM.xlsx-MSigdb_Enrichment_Modules-Unnamed_20
Caption: were subjected to MSigDB for pathway analysis. The results are shown in Supplementary Data **4**  Supplementary Data 4

Paper: PMC9666710
